Paper: PMC11294474
Gene lists read by software from the paper's tables and supplementary files (Rummagene). Names were converted to human gene symbols, whatever the organism studied; row order is not kept.

Column: 41598_2024_68423_MOESM2_ESM.xlsx-Sheet1-gene
Genes (127): SMCP SOSTDC1 SORCS2 CYP24A1 MEIOB GOLGA6L7 EMILIN3 COX8C PPBP OTP MANSC4 SHISAL1 PTCH2 OTX2 ATP4A TMEM52B NPSR1 ARL14 AHSG ANK1 MRGPRF EPHA7 C7 BTBD16 ITIH5 CD22 RRAD UPK1A HEPHL1 SYN2 CDA RETN CSF3 KCNK2 DLL3 PCSK2 IL24 AKR1C4 WNT7A KRT7 G0S2 GCGR TPH1 FOLR3 SMIM10L2A FBN2 NOG KRT77 SLC9A4 FAM43B GLYATL2 IL1A HS3ST5 GABRA5 RNASE7 SBK1 C6orf15 LIPK CPA2 CALB1 DLEC1 GARIN1B MMP3 CHGA ALPP RPRM PLA2G1B IGFL2 IRS4 KLK5 FOXI3 MPPED1 FETUB SPDEF ODAPH IRAG2 ANKRD1 KRT20 SLC13A5 SERPINE1 SLC30A3 EREG HS3ST6 KLK7 SLC22A3 DPYSL5 ADAMTS16 TESC TEX101 AMH PLAU SLC6A2 NTSR1 MMP13 MAMDC2 GSDMA CHI3L2 EPHB1 B3GALT5 FABP4 USH1C SPRR3 LAMC2 MUC5B GSTA1 CLDN2 CNGB1 CXCL11 SOX21 FOLH1 PAX5 CXCL5 NT5E IGFL1 CSF2 KRTAP3-1 CCDC177 FGFBP2 ARG1 NR5A1 KRT3 NOS2 SLC7A10 CRNN OTOP3 HOXB8 TFAP2B
